Paper: PMC10056849
Source: Rummagene, which extracts columns of genes from supplementary tables. Genes are given as human symbols even where the study used another organism, and not in the table's order.

Column: ijms-24-06000.nxml--Symbol
Caption: osteogenic pathway (Figure 5). All qPCR analyses were based on rabbit (Oryctolagus cuniculus) primers (**Table 6**)  List of primers used in this study, with their short name, full name, Ensembl number, NCBI Entrez Gene number, and BioRad unique assay IDGAPDH18SABI3BPCMKLR1KAT2AMYOCTSC2FGF10ANGPTL4MT-ND4LTSPO2ALPLCOL1A1RUNX2OPNSP7CAV1
Genes (12): CCN1 CHRD FGF18 GLIS1 HSPG2 MYOC NOS3 NPR2 PTH PTHLH SCUBE2 TGM2

Column: ijms-24-06000.nxml--Short_Name
Genes (16): ABI3BP ALPL ANGPTL4 CAV1 CMKLR1 COL1A1 FGF10 GAPDH KAT2A MT-ND4L MYOC RUNX2 SP7 SPP1 TSC2 TSPO2
